Paper: PMC4297564
Source: Rummagene, which extracts columns of genes from supplementary tables. Genes are given as human symbols even where the study used another organism, and not in the table's order.

Column: v1.xml-Table_1-Location
Genes (34): ABLIM2, ACADVL, B9D1, CALCR, CHD2, CHM, CLCN5, COL3A1, COPZ1, DHX30, EIF4H, EVL, FAM114A1, FBXL7, FGF13, GLYCTK, GPC1, HUWE1, IARS2, MCM7, NFYC, NSRP1, PANK1, PKD1, PLPPR3, PPARGC1B, SKA2, SLIT3, SP4, SREBF2, TANGO2, TMEM164, TMEM245, ZRANB2
